Paper: PMC9635732
Source: Rummagene, which extracts columns of genes from supplementary tables. Genes are given as human symbols even where the study used another organism, and not in the table's order.

Column: pone.0276956.s014.xlsx-S7Table-Gene_Name_or_Symbol_1
Caption: novel isoforms that completely span two or three genes among 114 separate genomic regions (**S7 Table**)  Polycistronic isoforms.Novel isoforms completely spanning two or more annotated Plasmodium falciparum 3D7 genes were identified with BEDTools [92]. The isoforms were assigned to 114 non-overlapping genomic regions indicated in column 1. Isoform identifier (S1 Dataset and S2B Table) is shown in column 2. Information of annotated genes overlapping the isoform is shown in columns 3–15. Column 16 indicates whether polycistronic mRNA was reported previously from the same genomic region in Shaw et al [12].(XLSX)  Click here for additional data file
Genes (25): ARV1, ATPAF1, COX19, CTU1, CTU2, DAD1, DDX51, DPH3, EIF3L, EIF5A, FIS1, GOT1, HMGB4, MPC2, MT-ATP8, PFDN6, POR, PREB, PSMD14, RPA3, RPL37, SDHC, TAF7, WDR82, ZDHHC6
